Paper: PMC12611734
Source: Rummagene, which extracts columns of genes from supplementary tables. Genes are given as human symbols even where the study used another organism, and not in the table's order.

Column: Table3.xlsx-2019-Cage_number; Table3.xlsx-2020-Cage_number
Genes (5): C2, C3, C4A, C5, C6
